Paper: PMC12035708
Gene lists read by software from the paper's tables and supplementary files (Rummagene). Names were converted to human gene symbols, whatever the organism studied; row order is not kept.

Column: CEH-11-55739.nxml-Table_1-Gene
Genes (5): SDS, AASS, KYNU, HAL, TDO2
